Paper: PMC11368688 (part 24 of 34)
Source: Rummagene, which extracts columns of genes from supplementary tables. Genes are given as human symbols even where the study used another organism, and not in the table's order.

Column: mmc3.xlsx-RPE_cellular_component-Unnamed_1662
Genes (8): ARMCX1 DAB2IP DUSP3 GSK3A HSD17B14 LSM4 RAP2A STT3B

Column: mmc3.xlsx-RPE_cellular_component-Unnamed_1663
Genes (8): ABI2 ALDOC LAMB1 MBOAT7 SULF1 SUPT5H TYR YWHAB

Column: mmc3.xlsx-RPE_cellular_component-Unnamed_1664
Genes (8): ANXA7 EMG1 MANBA NAMPT PPP1R12C SDCBP SLMAP THOC2

Column: mmc3.xlsx-RPE_cellular_component-Unnamed_1665
Genes (8): ADH5 C3 DCPS NDUFS5 NUP62 SQOR WASL WFS1

Column: mmc3.xlsx-RPE_cellular_component-Unnamed_1666
Genes (8): APEH CD82 PLOD3 SIAE SUGP2 THBS1 TSPAN6 VASP

Column: mmc3.xlsx-RPE_cellular_component-Unnamed_1667
Genes (8): AEBP1 CTSC MAD2L1 NDUFAF1 SNRNP40 SNRNP70 STXBP1 SYMPK

Column: mmc3.xlsx-RPE_cellular_component-Unnamed_1668
Genes (8): ABCE1 ADAM10 DSTN MARCKS NDUFS3 NIBAN2 PRPF19 YKT6

Column: mmc3.xlsx-RPE_cellular_component-Unnamed_1669
Genes (8): CAPG NDUFS4 PGK1 POLR2E RTCA SNRPB2 SUPT4H1 TMEM109

Column: mmc3.xlsx-RPE_cellular_component-Unnamed_1670
Genes (8): CDH3 GLO1 NCLN PDHX PPP1R9B PREB TAX1BP3 TCERG1

Column: mmc3.xlsx-RPE_cellular_component-Unnamed_1671
Genes (8): GNAZ GPC1 LRPPRC NPM1 PNPO RALY SCAI YBX3

Column: mmc3.xlsx-RPE_cellular_component-Unnamed_1672
Genes (8): AIFM2 ARL3 DAGLB PFN1 SART3 SRC TUBB4A UROD

Column: mmc3.xlsx-RPE_cellular_component-Unnamed_1673
Genes (7): CCDC47 CRB2 LTA4H PPIG TRA2A UBA2 YWHAE

Column: mmc3.xlsx-RPE_cellular_component-Unnamed_1674
Genes (8): CUL3 DDX5 FABP5 KRT9 MGP PEF1 WBP11 ZMYM2

Column: mmc3.xlsx-RPE_cellular_component-Unnamed_1675
Genes (8): ARL2 COL1A2 CSTA DUSP3 LYZ NUP107 POLR2A REEP3

Column: mmc3.xlsx-RPE_cellular_component-Unnamed_1676
Genes (8): AGA ALDOC IQSEC1 KRR1 LIPG NDUFA8 RAD21 RRAS

Column: mmc3.xlsx-RPE_cellular_component-Unnamed_1677
Genes (8): ABCB8 GAPDH MANBA PEBP1 PSMD3 RCC1 SBDS SRRT

Column: mmc3.xlsx-RPE_cellular_component-Unnamed_1678
Genes (8): ATP6V0A1 IDUA LMNB1 PTGES3 RAB14 TMEM65 USP5 WFS1

Column: mmc3.xlsx-RPE_cellular_component-Unnamed_1679
Genes (8): CAD CMAS COL14A1 CTSC LPP NUP133 PIN1 SMPDL3B

Column: mmc3.xlsx-RPE_cellular_component-Unnamed_1680
Genes (8): CFL2 CISD1 NR2C2 PRPF19 RAB10 RAB35 SYNGR3 UBE2K

Column: mmc3.xlsx-RPE_cellular_component-Unnamed_1681
Genes (8): ADD1 DES HNRNPDL PSMA6 SEC61A2 SRSF9 TMEM109 TUBA4A

Column: mmc3.xlsx-RPE_cellular_component-Unnamed_1682
Genes (8): ATP6V1G1 CAP2 CPSF2 HSPB1 MAN2A1 PDHX RBM26 TMEM175

Column: mmc3.xlsx-RPE_cellular_component-Unnamed_1683
Genes (7): CDC50A EPPK1 JAM3 ROMO1 VPS13C YBX3 YWHAH

Column: mmc3.xlsx-RPE_cellular_component-Unnamed_1684
Genes (8): CPSF1 DLG3 IKBIP IPO5 MTREX PMPCB SART3 SCARB2

Column: mmc3.xlsx-RPE_cellular_component-Unnamed_1685
Genes (8): ANXA3 CLIC4 DSG2 HARS2 LTA4H NDUFB8 PIAS1 WASHC4

Column: mmc3.xlsx-RPE_cellular_component-Unnamed_1686
Genes (7): CKB LNPEP NUP107 SDHA SNAP23 THOC1 TMEM245

Column: mmc3.xlsx-RPE_cellular_component-Unnamed_1687
Genes (7): CCT2 DAD1 EPHB2 GRPEL1 KRR1 NUP155 USP14

Column: mmc3.xlsx-RPE_cellular_component-Unnamed_1688
Genes (7): GAPDH HSPG2 IDH3A MGLL RBP1 SLC7A5 ZC3H14

Column: mmc3.xlsx-RPE_cellular_component-Unnamed_1689
Genes (7): LMAN1 MAPRE3 PALS1 PPIB TAP2 USP5 ZFR

Column: mmc3.xlsx-RPE_cellular_component-Unnamed_1690
Genes (7): AARS1 ABCB6 CMAS FBP2 RPS16 SF3B6 TSC22D4

Column: mmc3.xlsx-RPE_cellular_component-Unnamed_1691
Genes (7): NUDT21 RAB35 REEP6 SDHB SNX4 VAC14 VDAC1

Column: mmc3.xlsx-RPE_cellular_component-Unnamed_1692
Genes (7): CROCC GPRC5B KRT5 MOGS PDGFRB PRKAR2A SRSF9

Column: mmc3.xlsx-RPE_cellular_component-Unnamed_1693
Genes (7): CAP2 CLIC1 CRK HACD3 KRT1 MCCC1 NDUFS7

Column: mmc3.xlsx-RPE_cellular_component-Unnamed_1694
Genes (7): CDC50A CPT1A EFHD2 IGFBP5 KRT6B LOXL1 TUBA1A

Column: mmc3.xlsx-RPE_cellular_component-Unnamed_1695
Genes (7): FAF2 GGCX HLA-C MTREX TCIRG1 UBXN6 XPO7

Column: mmc3.xlsx-RPE_cellular_component-Unnamed_1696
Genes (7): BST2 GLOD4 HARS2 HNRNPK PPP1R7 RBM25 SRI

Column: mmc3.xlsx-RPE_cellular_component-Unnamed_1697
Genes (7): COLGALT1 EIF4H LNPEP SLC25A23 SPR TM9SF2 TRAM1

Column: mmc3.xlsx-RPE_cellular_component-Unnamed_1698
Genes (6): ACTN4 CCAR1 MOG NDUFA7 NUP155 TMED2

Column: mmc3.xlsx-RPE_cellular_component-Unnamed_1699
Genes (7): ANXA1 ELOB KRT16 NDUFA10 PIK3C2A RBP1 WDR77

Column: mmc3.xlsx-RPE_cellular_component-Unnamed_1700
Genes (7): COTL1 ECI1 EXOSC10 LAMA5 MAPRE3 MFN2 TIMP3

Column: mmc3.xlsx-RPE_cellular_component-Unnamed_1701
Genes (7): AKR7A2 GPR180 MLYCD NDUFA9 SF3B6 SRRM2 UBE2M

Column: mmc3.xlsx-RPE_cellular_component-Unnamed_1702
Genes (7): ATIC CPSF6 DDB1 REEP6 SLC12A2 TRIM28 XRN2

Column: mmc3.xlsx-RPE_cellular_component-Unnamed_1703
Genes (7): CLSTN1 GRWD1 HNRNPUL2 MOGS RBM42 TMPO TTR

Column: mmc3.xlsx-RPE_cellular_component-Unnamed_1704
Genes (7): FTL MYG1 NDUFS7 POLR2G RAB2A RBM39 STBD1

Column: mmc3.xlsx-RPE_cellular_component-Unnamed_1705
Genes (7): ABCB7 IGFBP5 NDUFB3 PRDX1 RHOF RRBP1 TRAPPC1

Column: mmc3.xlsx-RPE_cellular_component-Unnamed_1706
Genes (7): HSPA4 IRF2BPL L2HGDH MAP2K2 PDLIM4 PPP1R7 SLC3A2

Column: mmc3.xlsx-RPE_cellular_component-Unnamed_1707
Genes (7): AHNAK CSE1L FUS SLC27A2 SPR TMED10 TMEM214

Column: mmc3.xlsx-RPE_cellular_component-Unnamed_1708
Genes (6): CKAP4 MAPK3 PDS5A PFN2 SNRPA1 SRP14

Column: mmc3.xlsx-RPE_cellular_component-Unnamed_1709
Genes (7): ABCA7 FLRT3 INSR LGALS3 RLBP1 SORBS3 WDR77

Column: mmc3.xlsx-RPE_cellular_component-Unnamed_1710
Genes (7): CNN2 MAOB MFGE8 MFN2 NUP210 TARDBP TMEM43

Column: mmc3.xlsx-RPE_cellular_component-Unnamed_1711
Genes (7): AKR7A2 CAPZA1 GBA2 HINT1 IQGAP1 RDH10 RPA1

Column: mmc3.xlsx-RPE_cellular_component-Unnamed_1712
Genes (7): ATIC ATP6AP2 PLBD1 RAC3 SERPINF1 SYP UQCRC2

Column: mmc3.xlsx-RPE_cellular_component-Unnamed_1713
Genes (8): ARF5 DDX18 NDUFB10 RIDA TFG THOP1 TTR UQCRQ

Column: mmc3.xlsx-RPE_cellular_component-Unnamed_1714
Genes (7): CAT FASN FKBP4 GALNT1 STBD1 TYR VPS4A

Column: mmc3.xlsx-RPE_cellular_component-Unnamed_1715
Genes (8): ATAD3A BRD4 FUCA2 GSTM2 NASP NDUFB3 NPC1 SRP9

Column: mmc3.xlsx-RPE_cellular_component-Unnamed_1716
Genes (8): ARHGDIA CLTA CSNK1G2 DHRS13 GDA PPP1R12C RALA STX8

Column: mmc3.xlsx-RPE_cellular_component-Unnamed_1717
Genes (8): ACADS ATP2B3 EIF4A3 GNB2 IRF2BPL PI4KA SLC23A2 SPATA20

Column: mmc3.xlsx-RPE_cellular_component-Unnamed_1718
Genes (8): AGRN DCPS FN3KRP ITGA3 KRAS PRKCB SSPN TP53I3

Column: mmc3.xlsx-RPE_cellular_component-Unnamed_1719
Genes (8): CEBPB ERG28 PRNP SEC61A1 SIAE SYPL1 TMEM214 TXNL4A

Column: mmc3.xlsx-RPE_cellular_component-Unnamed_1720
Genes (8): ASPH GSTM3 PCBP1 PFKL PFN2 QPCTL SNRNP40 SNRPA

Column: mmc3.xlsx-RPE_cellular_component-Unnamed_1721
Genes (8): BCKDHA FNBP4 IPO7 PPP5C RAB33A RAB38 SF3B3 SORBS3

Column: mmc3.xlsx-RPE_cellular_component-Unnamed_1722
Genes (8): BRD3 DSP HEBP1 NDUFS3 PHC2 PTGIS SAE1 TARDBP

Column: mmc3.xlsx-RPE_cellular_component-Unnamed_1723
Genes (8): B4GALT7 CAPG DSC1 NDUFB6 PEPD RDH10 TIMM44 YWHAG

Column: mmc3.xlsx-RPE_cellular_component-Unnamed_1724
Genes (8): DCN GTF3C3 KRT6A MSI1 PLBD1 PSMB6 SNRPC TBCA

Column: mmc3.xlsx-RPE_cellular_component-Unnamed_1725
Genes (8): AARS2 GPC1 NAT10 PRDM16 RHOBTB3 TFG UQCRFS1 VAMP3

Column: mmc3.xlsx-RPE_cellular_component-Unnamed_1726
Genes (8): CAT GDI2 PRPH RAB33B RCN1 SH3BGRL3 SSR1 TUBB4A

Column: mmc3.xlsx-RPE_cellular_component-Unnamed_1727
Genes (8): CELSR2 EMILIN1 GSTM2 PPIH RAP2A RDH5 RFC2 YWHAE

Column: mmc3.xlsx-RPE_cellular_component-Unnamed_1728
Genes (8): ASPSCR1 CLTA CUL3 DYNC1LI2 MBOAT7 PKP2 PTPRA S100A11

Column: mmc3.xlsx-RPE_cellular_component-Unnamed_1729
Genes (8): ACADS ACP1 CSTA LAMC1 MOSPD2 NUDT16L1 SLC2A3 THOC2

Column: mmc3.xlsx-RPE_cellular_component-Unnamed_1730
Genes (8): C1orf35 C3 CTNND2 CYP27A1 PYGM RBBP5 SERPINB9 SSPN

Column: mmc3.xlsx-RPE_cellular_component-Unnamed_1731
Genes (8): AGA CAB39 KRT14 RAMAC RHOB SBF1 SEC61A1 VASP

Column: mmc3.xlsx-RPE_cellular_component-Unnamed_1732
Genes (8): ATP6V1C2 COX5B ISOC1 PDHB PFKP PSMD3 SNRPA SYMPK

Column: mmc3.xlsx-RPE_cellular_component-Unnamed_1733
Genes (8): ATP6V0A1 DSTN GALM MRPS9 NDUFB4 PTPRD RAB38 TBL2

Column: mmc3.xlsx-RPE_cellular_component-Unnamed_1734
Genes (8): ALDH1L2 CAD GLDC PTGIS RPTOR SNRPB2 TMEM38A VPS54

Column: mmc3.xlsx-RPE_cellular_component-Unnamed_1735
Genes (8): IGF2BP3 MYBBP1A NCLN PLOD1 RAB10 SNRPC U2AF2 UBXN4

Column: mmc3.xlsx-RPE_cellular_component-Unnamed_1736
Genes (8): AARS2 ADD1 ATP8A1 FASTKD4 LNPK OXCT1 RALY RPL13

Column: mmc3.xlsx-RPE_cellular_component-Unnamed_1737
Genes (8): GLUL HSD17B2 NUP58 RAB5A SRSF1 SSR1 TMEM175 UROD

Column: mmc3.xlsx-RPE_cellular_component-Unnamed_1738
Genes (8): ATP6V1A CPPED1 EEF2 ITGB4 NUP54 RAP2A UBA2 UGGT1

Column: mmc3.xlsx-RPE_cellular_component-Unnamed_1739
Genes (7): ALDH1L1 DAB2IP KRT9 MMP14 THOC2 UQCRC1 YWHAQ

Column: mmc3.xlsx-RPE_cellular_component-Unnamed_1740
Genes (8): ARL2 C3 CISD2 GLG1 GPD2 PLPP6 SCARB2 SULF1

Column: mmc3.xlsx-RPE_cellular_component-Unnamed_1741
Genes (7): ANXA3 CCNA2 DLD PARP4 RRAS SDCBP VASP

Column: mmc3.xlsx-RPE_cellular_component-Unnamed_1742
Genes (8): CLTB FSCN1 NDUFS6 SBDS SDHA SQOR SYMPK UNC13D

Column: mmc3.xlsx-RPE_cellular_component-Unnamed_1743
Genes (8): ACO1 CD9 DSTN GRPEL1 IDUA IQGAP2 PSMD5 THBS1

Column: mmc3.xlsx-RPE_cellular_component-Unnamed_1744
Genes (8): FECH HCFC1 MGLL NANS NDUFAF1 PCYOX1L PIN1 SNRPB2

Column: mmc3.xlsx-RPE_cellular_component-Unnamed_1745
Genes (8): ADAM10 BANF1 FAM169A GGCT RALY SYNGR3 VCL ZFR

Column: mmc3.xlsx-RPE_cellular_component-Unnamed_1746
Genes (8): ABCB6 EGFR PKP4 RTCA SART1 TMED1 TUBA4A UROD

Column: mmc3.xlsx-RPE_cellular_component-Unnamed_1747
Genes (8): CCT6A HSPB1 NDUFB7 PREB PSMC5 RHBDD1 UBA2 VDAC1

Column: mmc3.xlsx-RPE_cellular_component-Unnamed_1748
Genes (8): AFDN ATP6V1B2 KRT9 LRPPRC NUP93 PRKAR2A TECR YWHAH

Column: mmc3.xlsx-RPE_cellular_component-Unnamed_1749
Genes (8): ARL2 ARL3 CCAR2 ERLIN2 MCCC1 PMPCB SNAP29 XRCC5

Column: mmc3.xlsx-RPE_cellular_component-Unnamed_1750
Genes (8): BDH1 CPT1A DDX23 MIF NDUFB9 PIAS1 PPIG SBDS

Column: mmc3.xlsx-RPE_cellular_component-Unnamed_1751
Genes (8): DYNLL1 IDUA KRT2 PLIN2 SF3A1 SNAP23 TCIRG1 WBP11

Column: mmc3.xlsx-RPE_cellular_component-Unnamed_1752
Genes (8): CSRP2 DAD1 GLUD1 LYZ PIN1 SNRPD3 SRI STT3A

Column: mmc3.xlsx-RPE_cellular_component-Unnamed_1753
Genes (8): HNRNPH3 LIN7C LIPG MAPK1 NME1-NME2 RPL4 SYNGR3 ZC3H14

Column: mmc3.xlsx-RPE_cellular_component-Unnamed_1754
Genes (8): AASDHPPT CCAR1 LMAN1 PEBP1 PTGFRN RBM14 SLC25A1 TUBA4A

Column: mmc3.xlsx-RPE_cellular_component-Unnamed_1755
Genes (8): CTBP2 EI24 HSPB1 LMNB1 PDXP PIK3C2A RPS16 TSPAN8

Column: mmc3.xlsx-RPE_cellular_component-Unnamed_1756
Genes (8): CSPG4 MYL9 NUP133 PICALM PRPF6 RTCB SNX4 YWHAH

Column: mmc3.xlsx-RPE_cellular_component-Unnamed_1757
Genes (8): ACAD9 KRT5 MYH9 PDCD4 PLXNA1 PMPCB TIMP3 UBE2K

Column: mmc3.xlsx-RPE_cellular_component-Unnamed_1758
Genes (8): AP1G1 CCT5 KRT1 NDUFA9 PIAS1 PSMA6 ST13 USP39

Column: mmc3.xlsx-RPE_cellular_component-Unnamed_1759
Genes (8): CHADL CPSF6 DLAT G6PD HNRNPD KRT6B MAN2A1 SNAP23

Column: mmc3.xlsx-RPE_cellular_component-Unnamed_1760
Genes (8): ANK3 ATP1B2 CNN1 FOLR1 PHF5A PRKDC TMPO VPS13C

Column: mmc3.xlsx-RPE_cellular_component-Unnamed_1761
Genes (8): DAD1 GAP43 IPO5 KHDRBS1 NID2 SLC2A13 SMARCC2 XPO7

Column: mmc3.xlsx-RPE_cellular_component-Unnamed_1762
Genes (8): BST2 DSC2 DSG2 ERGIC1 MYG1 PDS5B SUPT16H ZC3H14

Column: mmc3.xlsx-RPE_cellular_component-Unnamed_1763
Genes (8): COLGALT1 FKBP3 LMAN1 NDUFC2 RHOF SLC35B2 THOC1 TSFM

Column: mmc3.xlsx-RPE_cellular_component-Unnamed_1764
Genes (8): ACAD8 ACTN4 AGPAT4 COXFA4L2 L2HGDH PYGL RPS16 USP14

Column: mmc3.xlsx-RPE_cellular_component-Unnamed_1765
Genes (8): ATP6V1D CNP NDUFA10 PAK2 SLC27A2 SLC7A5 SNX4 VPS26B

Column: mmc3.xlsx-RPE_cellular_component-Unnamed_1766
Genes (8): AHSA1 ARFGAP1 JUP KRT5 LAMA5 PALS1 QDPR SRP14

Column: mmc3.xlsx-RPE_cellular_component-Unnamed_1767
Genes (8): AARS1 ALDH5A1 EIF5 FHL1 IGF1R KRT1 SLC25A4 UBE2M

Column: mmc3.xlsx-RPE_cellular_component-Unnamed_1768
Genes (8): ACTN1 KRT6B MTHFD1 RLBP1 TJP1 TOLLIP TRIM28 VAC14

Column: mmc3.xlsx-RPE_cellular_component-Unnamed_1769
Genes (8): APEX1 CNN1 CRAT FARSB GRWD1 HSPA2 MFGE8 PDGFRB

Column: mmc3.xlsx-RPE_cellular_component-Unnamed_1770
Genes (8): CLU HACD3 HSPB8 IQGAP1 PABPN1 PRKCD RBM39 XPO7

Column: mmc3.xlsx-RPE_cellular_component-Unnamed_1771
Genes (8): ABCB7 BST2 LOXL1 PPM1B PPP3CB PRPF3 PSME2 UQCRC2

Column: mmc3.xlsx-RPE_cellular_component-Unnamed_1772
Genes (8): COLGALT1 FAF2 GSS NDUFB10 NIPBL PDLIM4 POGLUT3 TTC7A

Column: mmc3.xlsx-RPE_cellular_component-Unnamed_1773
Genes (8): ACTN4 EXOSC4 FUS GALNT1 GPD1L PYGB RBM25 TGFB1I1

Column: mmc3.xlsx-RPE_cellular_component-Unnamed_1774
Genes (8): CSTF1 CSTF3 DAAM1 GJA1 LTBP2 NDUFA10 NPC1 SNRPA1

Column: mmc3.xlsx-RPE_cellular_component-Unnamed_1775
Genes (8): AHCYL2 ALDOA ARHGDIA ATXN10 CRISPLD1 LGALS3 PLOD2 TPD52L2

Column: mmc3.xlsx-RPE_cellular_component-Unnamed_1776
Genes (8): CTSZ EIF4A3 KTN1 LAMA5 NUBP1 NUP210 NUP98 TRAM1

Column: mmc3.xlsx-RPE_cellular_component-Unnamed_1777
Genes (8): AHCY CBX8 HNRNPA0 HNRNPU MVP RPA1 TMED2 UBE2M

Column: mmc3.xlsx-RPE_cellular_component-Unnamed_1778
Genes (8): APMAP DVL3 ERO1A RANBP2 SCPEP1 SERPINF1 TRIM28 TXNL4A

Column: mmc3.xlsx-RPE_cellular_component-Unnamed_1779
Genes (8): CAMK2B ELOB GRWD1 PFKL RIDA TRAPPC8 TXNL1 UBE2N

Column: mmc3.xlsx-RPE_cellular_component-Unnamed_1780
Genes (8): BAIAP2 BCKDHA CAST COTL1 IDH3G LPCAT1 RBM39 VPS4A

Column: mmc3.xlsx-RPE_cellular_component-Unnamed_1781
Genes (8): ABCB7 ABHD16A DDAH1 MLYCD NASP SAE1 STS USP9X

Column: mmc3.xlsx-RPE_cellular_component-Unnamed_1782
Genes (8): BIN1 DCLK1 LDHB PDLIM4 PGRMC1 SLC12A2 THY1 TIMM44

Column: mmc3.xlsx-RPE_cellular_component-Unnamed_1783
Genes (8): ACBD5 ACSS1 CSNK1G2 FUS PSMB6 RBM42 STAG2 UCHL1

Column: mmc3.xlsx-RPE_cellular_component-Unnamed_1784
Genes (8): ABCD1 MYEF2 OLA1 PGM5 PI4KA PRDM16 RAB2A SNRPA1

Column: mmc3.xlsx-RPE_cellular_component-Unnamed_1785
Genes (8): HLA-A KRAS LGALS3 NUTF2 PDLIM3 PRDX1 SH3BGRL3 SNRNP200

Column: mmc3.xlsx-RPE_cellular_component-Unnamed_1786
Genes (8): CXADR CYC1 ERG28 MAP2K2 NUP210 PLA2G15 RPS8 SF3B4

Column: mmc3.xlsx-RPE_cellular_component-Unnamed_1787
Genes (8): APP CSE1L EFR3A FKBP10 GSTM3 HSDL1 S100A11 TMEM106B

Column: mmc3.xlsx-RPE_cellular_component-Unnamed_1788
Genes (8): C1orf35 CDIPT CPNE1 ILK MAPK3 RAB33A RAB6B RPA1

Column: mmc3.xlsx-RPE_cellular_component-Unnamed_1789
Genes (8): ABCA7 CA2 CTSH DDX17 PHC2 RHOB SERPINF1 SSR4

Column: mmc3.xlsx-RPE_cellular_component-Unnamed_1790
Genes (8): ATP6V1C2 CNN2 DSC1 MAN2B2 PAFAH1B1 PPP2CB RIDA TCP1

Column: mmc3.xlsx-RPE_cellular_component-Unnamed_1791
Genes (8): AGAP3 CAPZA1 GLS LONP2 MSI1 PAF1 VPS4A VPS54

Column: mmc3.xlsx-RPE_cellular_component-Unnamed_1792
Genes (8): AKR1B1 CD151 FUBP3 HNRNPL NASP NAT10 SYP UBXN4

Column: mmc3.xlsx-RPE_cellular_component-Unnamed_1793
Genes (8): CSNK1G2 DDX18 LNPK PRPH PTK2B SF3A2 TUBB6 VBP1

Column: mmc3.xlsx-RPE_cellular_component-Unnamed_1794
Genes (8): GNAQ LSS PI4KA RAB5A RDH5 SF3B2 SGTA TYR

Column: mmc3.xlsx-RPE_cellular_component-Unnamed_1795
Genes (8): ADK ATP6V1A BRD4 KRAS KRT85 MBP SHMT1 TBCB

Column: mmc3.xlsx-RPE_cellular_component-Unnamed_1796
Genes (8): CCT8 CISD2 DYNC1LI2 ERG28 HACL2 PLIN3 SUPT6H TM9SF4

Column: mmc3.xlsx-RPE_cellular_component-Unnamed_1797
Genes (8): ATP2B3 CCNA2 CDC37 CYBRD1 GSTM3 LAMC1 TMEM123 ZDHHC5

Column: mmc3.xlsx-RPE_cellular_component-Unnamed_1798
Genes (8): CYP27A1 DCPS GSK3A KHSRP NDUFS6 PDPR PRMT5 RAB33A

Column: mmc3.xlsx-RPE_cellular_component-Unnamed_1799
Genes (8): APPL1 BASP1 CAB39 CAMK2A IQGAP2 LAMB1 PHC2 SIAE

Column: mmc3.xlsx-RPE_cellular_component-Unnamed_1800
Genes (8): COX5B CST3 DSC1 FMNL2 PCYOX1L SPCS2 TFPI2 UGDH

Column: mmc3.xlsx-RPE_cellular_component-Unnamed_1801
Genes (8): EGFR GSTP1 KPNB1 MRPS9 MSI1 NAMPT NUDC SNRNP40

Column: mmc3.xlsx-RPE_cellular_component-Unnamed_1802
Genes (6): ALDH1L2 CCT6A ELMO2 FNBP4 NAT10 RCN2

Column: mmc3.xlsx-RPE_cellular_component-Unnamed_1803
Genes (8): AMFR DIPK2A IGF2BP3 NDUFS3 NONO PRPH RABGGTA WASL

Column: mmc3.xlsx-RPE_cellular_component-Unnamed_1804
Genes (8): ABCC1 ATP6V1B2 CAPG CTBP1 FASTKD4 PKM PLOD3 RDH5

Column: mmc3.xlsx-RPE_cellular_component-Unnamed_1805
Genes (8): AEBP1 ERLIN2 GTF3C3 KRT85 PAICS PDXK SRSF1 TUBB3

Column: mmc3.xlsx-RPE_cellular_component-Unnamed_1806
Genes (8): CSTB DYNC1LI2 GPC1 IFITM3 NDUFB9 NPEPPS UGGT1 YKT6

Column: mmc3.xlsx-RPE_cellular_component-Unnamed_1807
Genes (8): ARID1A LAMC1 PLGRKT PLIN2 SEH1L TMOD1 TUBB4A VMA12

Column: mmc3.xlsx-RPE_cellular_component-Unnamed_1808
Genes (8): CYP27A1 DAB2IP DBN1 DDX3X GLUD1 NID1 SUPT4H1 TALDO1

Column: mmc3.xlsx-RPE_cellular_component-Unnamed_1809
Genes (8): AP2M1 CAB39 PITPNB SIRPA SSRP1 SULF1 TAX1BP3 YWHAE

Column: mmc3.xlsx-RPE_cellular_component-Unnamed_1810
Genes (8): BAX COX5B CUL3 FKBP1A MTA2 PNPO PXMP2 SDCBP

Column: mmc3.xlsx-RPE_cellular_component-Unnamed_1811
Genes (8): COLEC12 CSTA EI24 LLGL1 MRPS9 PFN1 RAVER1 SQOR

Column: mmc3.xlsx-RPE_cellular_component-Unnamed_1812
Genes (8): ALDH1L2 CPD IMPDH2 JAM2 MYL9 RBBP5 THBS1 WDR24

Column: mmc3.xlsx-RPE_cellular_component-Unnamed_1813
Genes (8): AGA CCDC47 CRMP1 IGF2BP3 NCAM2 NDUFAF1 PDCD4 ZFPL1

Column: mmc3.xlsx-RPE_cellular_component-Unnamed_1814
Genes (8): ADAM10 AGL CCT5 DDX5 FASTKD4 PSMD3 TACC1 UBAC2

Column: mmc3.xlsx-RPE_cellular_component-Unnamed_1815
Genes (8): ATP6V0A1 DLAT DUSP3 NCSTN RTCA SLC25A22 SRSF1 SUN1

Column: mmc3.xlsx-RPE_cellular_component-Unnamed_1816
Genes (8): ALDOC ANK3 CAD HAAO NCOR2 NDUFV1 PREB UGGT1

Column: mmc3.xlsx-RPE_cellular_component-Unnamed_1817
Genes (8): CAPN2 EFR3B GLYR1 LRPPRC MANBA RAB10 SLC2A13 TMOD1

Column: mmc3.xlsx-RPE_cellular_component-Unnamed_1818
Genes (8): ADD1 AKAP12 ARL3 DAB2IP DSC2 FRZB ITM2C WFS1

Column: mmc3.xlsx-RPE_cellular_component-Unnamed_1819
Genes (8): CD82 GNPDA2 KIF2A NDUFC2 PDIA5 PPIG SULF1 TMEM175

Column: mmc3.xlsx-RPE_cellular_component-Unnamed_1820
Genes (8): ACAD8 CTSC KDSR NUP54 POGLUT1 SDCBP SMC1A WBP11

Column: mmc3.xlsx-RPE_cellular_component-Unnamed_1821
Genes (8): ELAVL1 LYZ PRPF19 RNPEP SCARB2 SMARCE1 SQOR VPS26B

Column: mmc3.xlsx-RPE_cellular_component-Unnamed_1822
Genes (8): ANXA3 CGNL1 IGFBP7 LIPG PRPF31 TAPT1 THBS1 TMEM109

Column: mmc3.xlsx-RPE_cellular_component-Unnamed_1823
Genes (8): CCT3 NDUFAF1 PDHX PEBP1 SAR1B SDHA SLC25A4 ZYX

Column: mmc3.xlsx-RPE_cellular_component-Unnamed_1824
Genes (8): ADAM10 GRPEL1 LMNB1 MARK2 MYO1D STT3B TJP1 YBX3

Column: mmc3.xlsx-RPE_cellular_component-Unnamed_1825
Genes (8): ABI2 HSPB8 MGLL NUCB1 NUP133 PPP2R1A RTCA SART3

Column: mmc3.xlsx-RPE_cellular_component-Unnamed_1826
Genes (8): COL12A1 LTA4H MYO7A PPM1B PREB SLMAP UBE2K ZFR

Column: mmc3.xlsx-RPE_cellular_component-Unnamed_1827
Genes (8): ABCB6 HNRNPM LRPPRC LZTFL1 MGP NIPBL PRPF40A PSMA6

Column: mmc3.xlsx-RPE_cellular_component-Unnamed_1828
Genes (8): ADH5 ARL3 GJA1 MAN2A1 NUP107 SMPD4 VDAC1 WDR33

Column: mmc3.xlsx-RPE_cellular_component-Unnamed_1829
Genes (8): BDH2 KRR1 MAT2B PLOD2 PPIG PRKAR2A RPL31 VPS13C

Column: mmc3.xlsx-RPE_cellular_component-Unnamed_1830
Genes (8): APEH FBN1 GAPDH IPO5 ITGA6 MCCC1 NUBP1 WBP11

Column: mmc3.xlsx-RPE_cellular_component-Unnamed_1831
Genes (8): CNDP2 CPT1A DSG2 HNRNPU LYZ MAD2L1 PCYOX1 USP5

Column: mmc3.xlsx-RPE_cellular_component-Unnamed_1832
Genes (8): ANXA5 CMAS LIPG RANBP2 SLC25A12 SRSF7 TCIRG1 THOC1

Column: mmc3.xlsx-RPE_cellular_component-Unnamed_1833
Genes (8): ABCE1 LANCL1 PEBP1 PTPMT1 RAB35 SRI TRAPPC8 USP14

Column: mmc3.xlsx-RPE_cellular_component-Unnamed_1834
Genes (8): CMBL HNRNPH3 ITPRID2 LMNB1 LPCAT1 PPP1CA SLC7A5 SRSF9

Column: mmc3.xlsx-RPE_cellular_component-Unnamed_1835
Genes (8): CAP2 CCAR1 NDUFS4 NUP133 PALS1 SCRN1 SRRM1 THY1

Column: mmc3.xlsx-RPE_cellular_component-Unnamed_1836
Genes (8): AARS1 AP1M1 CDC50A KDM3B MAP1B OLA1 PIK3C2A UBE2K

Column: mmc3.xlsx-RPE_cellular_component-Unnamed_1837
Genes (8): HNRNPLL MTREX NPM1 PDLIM3 PRPF6 PSMA6 SMCHD1 VAC14

Column: mmc3.xlsx-RPE_cellular_component-Unnamed_1838
Genes (7): CUL1 CXADR DAGLB HARS2 MAN2A1 PDGFRB TIMP3

Column: mmc3.xlsx-RPE_cellular_component-Unnamed_1839
Genes (8): APP FABP5 HACD3 LMNB2 LNPEP NDUFA9 TKT VPS13C

Column: mmc3.xlsx-RPE_cellular_component-Unnamed_1840
Genes (8): COL1A2 CPSF6 IPO5 LOXL1 MFRP NUP155 PPM1A RAB6B

Column: mmc3.xlsx-RPE_cellular_component-Unnamed_1841
Genes (8): ATP2B1 DSG2 FAF2 MAN2B2 NDUFV2 RAD21 RBP1 TMPO

Column: mmc3.xlsx-RPE_cellular_component-Unnamed_1842
Genes (8): ABCB8 BGN EFTUD2 LONP2 MAPRE3 RBM25 SMARCC2 THOC1

Column: mmc3.xlsx-RPE_cellular_component-Unnamed_1843
Genes (8): AKR1B1 LTBP2 MYG1 NDUFS1 SETD3 SF3B6 TMEM65 USP14

Column: mmc3.xlsx-RPE_cellular_component-Unnamed_1844
Genes (8): ALDH1A1 AP2A2 CRISPLD1 NUP205 REEP6 RHOF SLC7A5 TMX1

Column: mmc3.xlsx-RPE_cellular_component-Unnamed_1845
Genes (8): COL14A1 L2HGDH MOGS PALS1 SLC4A4 SRPRA TRAM1 VBP1

Column: mmc3.xlsx-RPE_cellular_component-Unnamed_1846
Genes (8): AARS1 GNAQ NDUFS7 PAWR SEMA4B SLC27A2 TMED2 WDFY2

Column: mmc3.xlsx-RPE_cellular_component-Unnamed_1847
Genes (8): ADK CFL2 FOXK1 IGFBP5 PPT1 SCPEP1 SRP14 VAC14

Column: mmc3.xlsx-RPE_cellular_component-Unnamed_1848
Genes (8): CCT8 ELOB GGCX MAN2B1 PDGFRB RBM10 SEC61A2 TSPAN3

Column: mmc3.xlsx-RPE_cellular_component-Unnamed_1849
Genes (8): COTL1 HPRT1 IGF1R KRT7 PFDN1 PPP1R7 SCAF4 SMARCA4

Column: mmc3.xlsx-RPE_cellular_component-Unnamed_1850
Genes (8): GNL3 H1-10 HACD3 JAM3 MLYCD RLBP1 SPR ZDHHC5

Column: mmc3.xlsx-RPE_cellular_component-Unnamed_1851
Genes (7): H1-5 IKBIP LOXL1 MFGE8 PDPR SLC12A2 TSPAN14

Column: mmc3.xlsx-RPE_cellular_component-Unnamed_1852
Genes (8): APPL1 C4A FAF2 IQGAP1 NDUFA12 NDUFB8 RBM42 WDR77

Column: mmc3.xlsx-RPE_cellular_component-Unnamed_1853
Genes (8): CKB KPNB1 MFN2 NDUFB1 NTM RAB2A RBM25 UQCRC2

Column: mmc3.xlsx-RPE_cellular_component-Unnamed_1854
Genes (8): AKR7A2 AMFR CCT2 COG6 NDUFB10 PRDX1 TMED9 TRAM1

Column: mmc3.xlsx-RPE_cellular_component-Unnamed_1855
Genes (8): ACTL6A ATIC CTBP1 GALNT1 IDH3A MAP2K2 RAB11FIP1 TMED2

Column: mmc3.xlsx-RPE_cellular_component-Unnamed_1856
Genes (8): ANXA11 CSE1L NPC1 PIP PPIB PTP4A3 SCPEP1 TTR

Column: mmc3.xlsx-RPE_cellular_component-Unnamed_1857
Genes (8): ARHGDIA ELOB MAPK3 NUDT21 PDXK SGCE STBD1 SYNGR1

Column: mmc3.xlsx-RPE_cellular_component-Unnamed_1858
Genes (8): ABCA7 COTL1 CSTB CYP2U1 EIF4A3 GPRC5B HLA-B NDUFB3

Column: mmc3.xlsx-RPE_cellular_component-Unnamed_1859
Genes (8): BEST1 CBX8 CNN2 CRK GDA MLYCD MTA1 VMA12

Column: mmc3.xlsx-RPE_cellular_component-Unnamed_1860
Genes (8): CAPZA1 DBN1 EWSR1 GCN1 IRF2BPL SHMT2 SLC12A2 TXNL4A

Column: mmc3.xlsx-RPE_cellular_component-Unnamed_1861
Genes (8): AZGP1 BSG GNAO1 LAMA2 PFKL SYP TP53I3 TUBA1A

Column: mmc3.xlsx-RPE_cellular_component-Unnamed_1862
Genes (8): ALG12 AP2M1 BCKDHA DDX18 HNRNPF RBM42 TMEM214 UBXN6

Column: mmc3.xlsx-RPE_cellular_component-Unnamed_1863
Genes (8): BAX GLOD4 MAVS PARVA PFN2 RAB2A SAE1 TYR

Column: mmc3.xlsx-RPE_cellular_component-Unnamed_1864
Genes (8): BCAM BRD4 HK1 HSP90AA1 PRDX1 RAVER1 SLC25A23 SORBS3

Column: mmc3.xlsx-RPE_cellular_component-Unnamed_1865
Genes (8): HACL2 MAP2K2 NDUFA7 RPL6 SF3B1 TARDBP TIMM44 WDR24

Column: mmc3.xlsx-RPE_cellular_component-Unnamed_1866
Genes (8): CBX3 CSE1L PPP1R12C PRDX2 PSMB6 RDH10 TMED4 ZFPL1

Column: mmc3.xlsx-RPE_cellular_component-Unnamed_1867
Genes (8): AGL ATP2B3 DHX15 ILF3 KRT16 MAPK3 PLBD1 PRDM16

Column: mmc3.xlsx-RPE_cellular_component-Unnamed_1868
Genes (8): ABCA7 DCPS ECI1 HIP1 NCSTN NDRG1 SH3BGRL3 TFG

Column: mmc3.xlsx-RPE_cellular_component-Unnamed_1869
Genes (8): CAPN2 CAT CNN2 DDB1 FIP1L1 HHATL SF3B4 SIAE

Column: mmc3.xlsx-RPE_cellular_component-Unnamed_1870
Genes (8): CAPZA1 GPI GSTM2 NUP35 POLR2G RBBP9 S100A11 SPCS2

Column: mmc3.xlsx-RPE_cellular_component-Unnamed_1871
Genes (8): ACP1 CLTA IWS1 MYRIP NME1 SNRNP40 SYP TMED7

Column: mmc3.xlsx-RPE_cellular_component-Unnamed_1872
Genes (8): ACADS C1orf35 DDX18 EPN1 FNBP4 GNPDA2 TRAPPC1 ZFYVE16

Column: mmc3.xlsx-RPE_cellular_component-Unnamed_1873
Genes (8): HDHD5 HSD17B14 HSPA4 NDUFS3 PNPLA6 POGLUT1 RHOB SSPN

Column: mmc3.xlsx-RPE_cellular_component-Unnamed_1874
Genes (8): ATP6V1C2 CAPG NHERF2 NXN RNPEP SEC61A1 TMED10 TYR

Column: mmc3.xlsx-RPE_cellular_component-Unnamed_1875
Genes (8): BRD4 DCTN2 GALM GTF3C3 IGFBP7 MAT2A SARNP SNRPA

Column: mmc3.xlsx-RPE_cellular_component-Unnamed_1876
Genes (8): CCT3 GPC1 PDS5A PLXNB2 PPP1R12C RAB38 SEC62 VPS54

Column: mmc3.xlsx-RPE_cellular_component-Unnamed_1877
Genes (8): ATP2B3 INSR PTGIS RALB RTN4 STMN1 STT3B TUBB4A

Column: mmc3.xlsx-RPE_cellular_component-Unnamed_1878
Genes (8): ABI2 DCLK2 DCPS ERLIN1 GDPD5 NID1 PEPD UBXN4

Column: mmc3.xlsx-RPE_cellular_component-Unnamed_1879
Genes (8): LNPK PDCD6IP PSMF1 SIAE SLMAP SNRPC TWF2 YWHAE

Column: mmc3.xlsx-RPE_cellular_component-Unnamed_1880
Genes (8): AARS2 ABR ADH5 CUL3 MTDH RAB5A SNRNP40 STXBP2

Column: mmc3.xlsx-RPE_cellular_component-Unnamed_1881
Genes (8): APEH ATP6V1A CSTA FNBP4 INPP5K SGCD SSR1 TMEM43

Column: mmc3.xlsx-RPE_cellular_component-Unnamed_1882
Genes (8): ALDH1L1 HINT1 MAD2L1 NDUFS3 NUDT4 RAP2A RBBP5 SERPINA1

Column: mmc3.xlsx-RPE_cellular_component-Unnamed_1883
Genes (8): ABCE1 AGA CAPG CISD2 GOLGA2 MBOAT7 RAC3 UBA1

Column: mmc3.xlsx-RPE_cellular_component-Unnamed_1884
Genes (8): CCNA2 EIF2B1 EPB41L2 GTF3C3 NDUFS4 PSMD3 THOC2 THOP1

Column: mmc3.xlsx-RPE_cellular_component-Unnamed_1885
Genes (8): ATP6V0A1 C3 CDH3 FASN NDUFS6 SLC2A1 TCERG1 UGP2

Column: mmc3.xlsx-RPE_cellular_component-Unnamed_1886
Genes (8): CAD FDXR GPC1 IQGAP2 MAP1B SRP9 TUBB VASP

Column: mmc3.xlsx-RPE_cellular_component-Unnamed_1887
Genes (8): ATAD1 DDX46 NPM1 PCYOX1L RAB10 STX8 SYMPK TUBB4A

Column: mmc3.xlsx-RPE_cellular_component-Unnamed_1888
Genes (8): ADD1 CAV1 DAGLB DSTN GGCT GNB2 TRA2B YWHAE

Column: mmc3.xlsx-RPE_cellular_component-Unnamed_1889
Genes (8): CAMK2D CUL3 EGFR NDUFA5 PRKCB SNRPB2 TMEM175 TRA2A

Column: mmc3.xlsx-RPE_cellular_component-Unnamed_1890
Genes (8): ACSL4 CCT6A CEBPB CSTA FABP5 NCLN NUP54 VAPB

Column: mmc3.xlsx-RPE_cellular_component-Unnamed_1891
Genes (7): COL1A2 DBNL NONO PCBP1 RALY RBBP5 RPL7

Column: mmc3.xlsx-RPE_cellular_component-Unnamed_1892
Genes (8): AGA ATP6V1B2 RAD21 RAP1GDS1 SCARB2 SRPRB UROD YWHAG

Column: mmc3.xlsx-RPE_cellular_component-Unnamed_1893
Genes (8): ABCB8 ANXA3 ERLIN2 GANAB NSFL1C PSMD3 TBCA UBA2

Column: mmc3.xlsx-RPE_cellular_component-Unnamed_1894
Genes (8): ATP6V0A1 KRT9 MAOA NDUFB9 PTK7 SDHA TMEM65 UQCRFS1

Column: mmc3.xlsx-RPE_cellular_component-Unnamed_1895
Genes (8): ARL2 CAD COL14A1 GRPEL1 GYG1 PARK7 PLIN2 RAB33B

Column: mmc3.xlsx-RPE_cellular_component-Unnamed_1896
Genes (8): ASH2L GLUD1 MGLL NDUFA6 PPIH RAB10 RRAS WDFY2

Column: mmc3.xlsx-RPE_cellular_component-Unnamed_1897
Genes (8): ADD1 ASPSCR1 CFL2 HSD17B12 LSAMP PTPN11 SBDS ZFR

Column: mmc3.xlsx-RPE_cellular_component-Unnamed_1898
Genes (8): ABCB6 CTNND2 IDUA PTN SEC61A2 SSRP1 SUCLG2 TMEM175

Column: mmc3.xlsx-RPE_cellular_component-Unnamed_1899
Genes (8): AASDHPPT CPSF2 NUP54 PDHB PIN1 SLC4A2 TUBB4B VDAC1

Column: mmc3.xlsx-RPE_cellular_component-Unnamed_1900
Genes (7): HNRNPA1 JAM3 MTA2 POR PRKAR2A SYNGR3 TBL2

Column: mmc3.xlsx-RPE_cellular_component-Unnamed_1901
Genes (8): FADS3 FLNB IKBIP MCCC1 PALM RPTOR SCARB2 TUBA4A

Column: mmc3.xlsx-RPE_cellular_component-Unnamed_1902
Genes (8): ANXA3 CPT1A EI24 HSD17B4 HSPB1 NDUFB8 RPL13 SUMF2

Column: mmc3.xlsx-RPE_cellular_component-Unnamed_1903
Genes (8): ALYREF CKB GLUL PDCD4 PRDX6 SDHA TCIRG1 YWHAH

Column: mmc3.xlsx-RPE_cellular_component-Unnamed_1904
Genes (8): CCT2 EEF2 GPM6A GRPEL1 LRPAP1 NUP43 PMPCB SRI

Column: mmc3.xlsx-RPE_cellular_component-Unnamed_1905
Genes (8): CCT5 HNRNPH3 IDH3A MGLL MMP14 PIAS1 SNRPD2 SORCS2

Column: mmc3.xlsx-RPE_cellular_component-Unnamed_1906
Genes (8): CCAR1 DDX41 DLAT PODN PPIB PYCR2 SNAP23 ZFR

Column: mmc3.xlsx-RPE_cellular_component-Unnamed_1907
Genes (8): ABCB6 ANK3 ATP1B2 KRT17 MTX3 PIK3C2A PPM1G TSC22D4

Column: mmc3.xlsx-RPE_cellular_component-Unnamed_1908
Genes (8): DAD1 GPD2 NUDT21 PLD1 PLRG1 PRPF6 SLC2A13 VDAC1

Column: mmc3.xlsx-RPE_cellular_component-Unnamed_1909
Genes (8): DSC2 FERMT2 GMPPB GPRC5B PALLD PRKAR2A TIMP3 ZC3H14

Column: mmc3.xlsx-RPE_cellular_component-Unnamed_1910
Genes (7): CRK GNAI1 LMAN1 MCCC1 NDUFA9 NDUFC2 SNX25

Column: mmc3.xlsx-RPE_cellular_component-Unnamed_1911
Genes (8): ACAD8 CLTB CPSF6 CPT1A ERBIN GCN1 RPS16 YIF1B
